Paper: PMC11370252
Source: Rummagene, which extracts columns of genes from supplementary tables. Genes are given as human symbols even where the study used another organism, and not in the table's order.

Column: 12864_2024_10619_MOESM2_ESM.xlsx-FEV1_AA-Gene_Name
Genes (20): ACP1 AGER AMY2B CA10 CDCP1 CNOT1 CPB1 CRISPLD2 EDIL3 GABARAPL2 HNRNPA1 MAPK10 NPW PABPN1 PLBD1 PTGFRN S100A5 SAA1 SVEP1 TPT1

Column: 12864_2024_10619_MOESM2_ESM.xlsx-FEV1_NHW-Gene_Name
Genes (13): AGER CCL28 CCL3 CHIT1 CYCS DEFB4A EPO FGF19 LEFTY2 PNLIP REG3A REN SNX3

Column: 12864_2024_10619_MOESM2_ESM.xlsx-EMP_AA-Gene_Name
Genes (100): ADAM30 ADGRG2 AGER AGRP ALDH3A1 ANAPC7 ARID1A ASGR1 ATOX1 ATP5PF BPGM BPIFA2 BPIFB1 C3 CD160 CD2 CD7 CDCP1 CHIT1 CLMP CLPSL1 CNTNAP2 CPLX1 CREB3L4 DCP1A DIMT1 EIF4EBP1 ENOX1 EPHB6 ESRRA ETHE1 EVA1B F3 FAM3D FBXL5 FCER2 FCGR2B FGF8 GCG GH1 GHRH GLRX5 HAVCR1 HDHD2 HMGB2 HSD17B7 HSPH1 HTN3 IGFBP1 IGFLR1 IL17D LACRT LEP LSM1 LTA4H LY6G6D MAPT MIF MSR1 MXRA7 MYL3 NBL1 NLGN3 NPPB NRXN2 PDE1A PGD PIK3R1 PKLR PLAAT2 PMS2 PNLIP PNLIPRP2 PNMT PREP PSG8 PSMB4 PXDN REG1A RNASE1 RNASE6 RSPO3 S100A3 SCP2D1 SIRPB1 SNX1 SPN SPTLC1 SSRP1 SYK SYTL1 TCP1 TGM2 TLR4 TMED10 TMEM132B TMEM167B TRAPPC5 VAMP2 XPNPEP1

Column: 12864_2024_10619_MOESM2_ESM.xlsx-EMP_NHW-Gene_Name
Genes (20): ADGRF5 AGER AOC1 APOBEC3G CCL28 CDH17 FCRL3 GCG GM2A LAMC2 LEP NBL1 NEK7 PCDHB1 PXDN RNASE1 SIGLEC9 SIRPB1 SPHK1 TRIL

Column: 12864_2024_10619_MOESM2_ESM.xlsx-Smoking_AA-Gene_Name
Genes (17): AARS1 ALPP BPIFB1 CLSTN1 DLL1 EDIL3 IGFBP1 ISG15 JAK2 LEP MMAB PRSS2 PURB PZP REG1A REG3A SNTA1

Column: 12864_2024_10619_MOESM2_ESM.xlsx-Smoking_NHW-Gene_Name
Genes (34): AKR1D1 ALPG ALPP BPI BPIFB1 CCL17 CCL28 CDCP1 CDH11 CHIT1 CRISPLD2 CSF2RA CXCL11 CYB5R3 DEFB4A EDIL3 EPB41 GKN2 HTN3 IGFBP1 IL12B ISG15 KNG1 KRT5 LEP LPO LTA4H PCDHGA1 PLA2G2A REG3A RRM1 SVEP1 THBS1 TMED10
